Paper: PMC7378055 (part 2 of 3)
Gene lists read by software from the paper's tables and supplementary files (Rummagene). Names were converted to human gene symbols, whatever the organism studied; row order is not kept.

Column: 41598_2020_69290_MOESM4_ESM.xlsx-LO-PCa-Unnamed_15
Caption: Supplementary information 4
Genes (90): ABCC4, ACOT11, ADGRG6, ADM2, ALS2CL, ANO1, ANXA8L1, APCDD1, APOBEC3C, ATOH8, AVPI1, BCL2, CAMKK2, CCKBR, CHP2, COL9A1, CPA6, CYP4B1, CYTL1, DLK2, DMKN, DSC3, DUOX1, DUOXA1, EFNA5, EPCAM, EVA1A, F2RL1, FADS2, FOXQ1, GATM, GDF7, GGT6, GJB1, HSPA4L, ID1, ID3, IGSF22, IQGAP2, IRF8, ITGA3, ITGB6, KCNH4, KRT4, LAMB3, LGALS7, LRP4, MTHFD2, MYOF, NDRG2, NOVA1, NSG1, ODAM, OLFML2A, OR5P3, OSR2, PLD5, PODXL2, PON3, PPM1E, RAB30, RARG, REPS2, RNASE7, RND2, ROBO1, RORB, S1PR5, SCGB1A1, SEMA6D, SERPINB5, SIM2, SLC14A1, SNX21, SOWAHA, SOX7, ST3GAL5, STOX2, TGM4, TLR3, TP63, TRIM29, TRIP6, TUBB2A, UGT1A6, UNC5B, VIPR2, VSNL1, WNT10A, WNT3A

Column: 41598_2020_69290_MOESM4_ESM.xlsx-LO-PCa-Unnamed_18
Caption: Supplementary information 4
Genes (91): ADRA2C, ALG5, APCDD1, ASCC3, BCL2, BTG2, CAPN12, CD177, CHP2, COL9A1, CPA6, CXCL17, CYP27A1, CYP3A5, CYP4B1, DSC3, DUOXA1, EEF1AKMT1, EFNA5, ENPP6, ETFRF1, F2RL1, FADS2, FHL2, GABRP, GGT6, GLIS1, GPHN, GSTM1, HS3ST3A1, HSPA4L, ID1, ID3, IRX5, ITGA3, ITGB4, KRT4, LAMA3, LAMB3, MET, MMAA, MN1, MPZL2, MTMR6, MUC16, MUC4, MYH14, MYOF, NDUFAB1, NEK1, NHS, NIBAN1, NOP10, OLFM4, PAPSS1, PDXP, PEX14, PGAP1, PGGHG, PHF1, PODXL2, POLR2F, PPP1R13L, PRDM8, PRDX4, PTPRU, RAB2B, RARG, RASSF5, RHOU, RILPL2, RND2, RNF152, ROBO1, RUNX2, S100A14, S1PR5, SCARB2, SERPINB5, SIK1, SLFN13, SOX4, SOX7, SRBD1, SSH3, TFCP2L1, TMEM135, TRIM29, UGT1A6, UPK1A, USP31

Column: 41598_2020_69290_MOESM4_ESM.xlsx-LO-PCa-Unnamed_24
Caption: Supplementary information 4
Genes (5): CLCA4, KRT4, SEMA6A, TRIM31, UGT1A6

Column: 41598_2020_69290_MOESM4_ESM.xlsx-LO-PCa-Unnamed_33
Caption: Supplementary information 4
Genes (26): ALAD, ASTL, CCKBR, CCN6, CLSTN2, DUSP2, FAM167A, GDF7, GRIN2D, GSTA2, ISM1, KRT7, MTNR1A, NALF1, NLGN4X, NSG1, NXPE4, ODAM, PLA2G3, PLA2G4D, PPARG, RALYL, RFX4, SHROOM1, SLC39A2, TGM4

Column: 41598_2020_69290_MOESM4_ESM.xlsx-LO-PCa-Unnamed_36
Caption: Supplementary information 4
Genes (36): ALAD, AQP8, ARHGAP24, ATOH8, BNIPL, CCKBR, CCN6, CLSTN2, CTSH, ENTPD3, FAM167A, GALNT17, GATA2, GDF7, GRIN2D, GSTA2, KCNJ13, KRT7, LGALS7, NALF1, NHLH2, NLGN4X, NXPE1, NXPE4, ODAM, PLA2G3, PLA2G4D, SEMG1, SEMG2, SHROOM1, SLC2A12, SLC30A3, SLC39A2, SLC4A8, SOWAHA, TGM4

Column: 41598_2020_69290_MOESM4_ESM.xlsx-LO-PCa-Unnamed_45
Caption: Supplementary information 4
Genes (9): ANXA8L1, COL17A1, CPA6, DLK2, DUOX1, FOLR1, GGT6, KRT5, WNT3A

Column: 41598_2020_69290_MOESM4_ESM.xlsx-LO-PCa-Unnamed_48
Caption: Supplementary information 4
Genes (6): BCL11B, CCL19, CD96, CTSW, IL2RG, LTA

Column: 41598_2020_69290_MOESM4_ESM.xlsx-LO-PCa-Unnamed_54
Caption: Supplementary information 4
Genes (12): FERMT3, HCK, IDO1, IL1RN, ITGAX, LILRB4, LYN, NCF4, PILRA, PLEK, SIGLEC7, SPAG16

Column: 41598_2020_69290_MOESM4_ESM.xlsx-LO-PCa-Unnamed_57
Caption: Supplementary information 4
Genes (15): ANXA8L1, ATP6V0A4, ATP6V0D2, CCN6, FOXI1, GSTA1, HSD17B13, KRT4, MAFA, NSG1, ODAM, S100A14, SLC39A2, TGM4, UGT1A6

Column: 41598_2020_69290_MOESM3_ESM.xlsx-EO-PCa_upregulated-Pathways_in_cancer
Caption: Database (MSigDB)24 and the list of DEGs detected by Ding et al. (Supplementary file **3**)  Supplementary information 3
Genes (104): AKT2, AKT3, APPL1, AR, BCL2, BIRC5, CBL, CCDC6, CCND1, CDK2, CDK4, CDK6, CDKN1A, CDKN1B, CDKN2A, COL4A2, COL4A4, CREBBP, CRK, CRKL, CTNNB1, CYCS, DVL3, E2F3, EGFR, EGLN1, EGLN3, ELOB, EP300, FAS, FGF2, FGF9, FGFR1, FLT3, FN1, FOXO1, FZD3, FZD6, FZD7, GSK3B, HDAC1, HHIP, HIF1A, HRAS, HSP90AA1, HSP90AB1, IGF1, IGF1R, IL6, ITGAV, ITGB1, JUN, JUP, KIT, KRAS, LAMA2, LAMC1, MAP2K1, MAPK1, MYC, NCOA4, NFKB1, PAX8, PDGFB, PDGFRA, PIAS2, PIK3CG, PLD1, PRKCA, PRKCB, PTEN, RAC1, RAC3, RALBP1, RALGDS, RARA, RELA, RHOA, RUNX1T1, SKP2, SLC2A1, SMAD3, SMAD4, STAT1, STAT5B, STK4, TCF7L2, TFG, TGFB2, TGFBR1, TGFBR2, TP53, TPM3, TPR, TRAF1, TRAF4, TRAF6, VEGFA, VHL, WNT5A, WNT7B, WNT9B, XIAP, ZBTB16

Column: 41598_2020_69290_MOESM3_ESM.xlsx-EO-PCa_upregulated-Cell_cycle
Caption: Database (MSigDB)24 and the list of DEGs detected by Ding et al. (Supplementary file **3**)  Supplementary information 3
Genes (51): ANAPC1, BUB3, CCNB1, CCND1, CCND2, CCND3, CDC14B, CDC25B, CDC25C, CDC27, CDC6, CDC7, CDK2, CDK4, CDK6, CDKN1A, CDKN1B, CDKN2A, CHEK2, CREBBP, DBF4, E2F3, E2F4, EP300, ESPL1, GADD45A, GSK3B, HDAC1, MCM2, MCM4, MYC, ORC4, ORC6, PCNA, PKMYT1, PLK1, RBL1, SFN, SKP2, SMAD3, SMAD4, SMC1A, SMC3, STAG2, TFDP2, TGFB2, TP53, YWHAE, YWHAG, YWHAH, YWHAZ

Column: 41598_2020_69290_MOESM3_ESM.xlsx-EO-PCa_upregulated-Neurotrophin_signaling_pathway
Caption: Database (MSigDB)24 and the list of DEGs detected by Ding et al. (Supplementary file **3**)  Supplementary information 3
Genes (49): AKT2, AKT3, ARHGDIA, BDNF, CALM1, CALML3, CAMK2A, CAMK2G, CAMK4, CRK, CRKL, FOXO3, FRS2, GSK3B, HRAS, IRAK1, IRAK3, IRAK4, IRS4, JUN, KRAS, MAGED1, MAP2K1, MAP3K3, MAP3K5, MAPK1, MAPK13, MAPKAPK2, NFKB1, NGFR, NTRK3, PIK3CG, PRKCD, PTPN11, RAC1, RAP1A, RAPGEF1, RELA, RHOA, RPS6KA3, RPS6KA4, RPS6KA5, SH2B3, TP53, TRAF6, YWHAE, YWHAG, YWHAH, YWHAZ

Column: 41598_2020_69290_MOESM3_ESM.xlsx-EO-PCa_upregulated-Prostate_cancer
Caption: Database (MSigDB)24 and the list of DEGs detected by Ding et al. (Supplementary file **3**)  Supplementary information 3
Genes (37): AKT2, AKT3, AR, BCL2, CCND1, CDK2, CDKN1A, CDKN1B, CREB1, CREB3L2, CREB5, CREBBP, CTNNB1, E2F3, EGFR, EP300, FGFR1, FOXO1, GSK3B, HRAS, HSP90AA1, HSP90AB1, IGF1, IGF1R, KRAS, MAP2K1, MAPK1, NFKB1, PDGFB, PDGFC, PDGFRA, PDPK1, PIK3CG, PTEN, RELA, TCF7L2, TP53

Column: 41598_2020_69290_MOESM3_ESM.xlsx-EO-PCa_upregulated-Focal_adhesion
Caption: Database (MSigDB)24 and the list of DEGs detected by Ding et al. (Supplementary file **3**)  Supplementary information 3
Genes (69): ACTB, ACTG1, ACTN1, ACTN4, AKT2, AKT3, BCL2, CAV1, CCND1, CCND2, CCND3, COL1A2, COL4A2, COL4A4, COL6A1, CRK, CRKL, CTNNB1, DIAPH1, DOCK1, EGFR, ELK1, FLNA, FN1, GSK3B, HRAS, IGF1, IGF1R, ILK, ITGA5, ITGA7, ITGA8, ITGAV, ITGB1, ITGB3, ITGB8, JUN, LAMA2, LAMC1, MAP2K1, MAPK1, MYL12A, MYLK, MYLK3, PAK3, PAK4, PAK6, PDGFB, PDGFC, PDGFRA, PDPK1, PIK3CG, PPP1CB, PPP1R12A, PRKCA, PRKCB, PTEN, RAC1, RAC3, RAP1A, RAPGEF1, RHOA, ROCK2, THBS1, THBS4, TLN1, VEGFA, XIAP, ZYX

Column: 41598_2020_69290_MOESM3_ESM.xlsx-EO-PCa_upregulated-Adherens_junction
Caption: Database (MSigDB)24 and the list of DEGs detected by Ding et al. (Supplementary file **3**)  Supplementary information 3
Genes (31): ACTB, ACTG1, ACTN1, ACTN4, CSNK2A1, CTNNA1, CTNNA3, CTNNB1, CTNND1, EGFR, FGFR1, IGF1R, MAPK1, NECTIN1, PARD3, PTPRF, PTPRJ, RAC1, RAC3, RHOA, SMAD3, SMAD4, SNAI1, SNAI2, TCF7L2, TGFBR1, TGFBR2, TJP1, WASF2, WASL, YES1

Column: 41598_2020_69290_MOESM3_ESM.xlsx-EO-PCa_upregulated-Colorectal_cancer
Caption: Database (MSigDB)24 and the list of DEGs detected by Ding et al. (Supplementary file **3**)  Supplementary information 3
Genes (23): AKT2, AKT3, APPL1, BCL2, BIRC5, CCND1, CTNNB1, GSK3B, JUN, KRAS, MAP2K1, MAPK1, MYC, PIK3CG, RAC1, RAC3, RALGDS, RHOA, SMAD3, SMAD4, TCF7L2, TGFBR1, TGFBR2

Column: 41598_2020_69290_MOESM3_ESM.xlsx-EO-PCa_upregulated-p53_signaling_pathway
Caption: Database (MSigDB)24 and the list of DEGs detected by Ding et al. (Supplementary file **3**)  Supplementary information 3
Genes (28): APAF1, CCNB1, CCND1, CCND2, CCND3, CCNG1, CDK2, CDK4, CDK6, CDKN1A, CDKN2A, CHEK2, CYCS, FAS, GADD45A, IGF1, MDM4, PMAIP1, PPM1D, PTEN, RRM2B, SESN2, SFN, STEAP3, THBS1, TNFRSF10B, TP53, ZMAT3

Column: 41598_2020_69290_MOESM3_ESM.xlsx-EO-PCa_upregulated-Regulation_of_actin_cytoskeleton
Caption: Database (MSigDB)24 and the list of DEGs detected by Ding et al. (Supplementary file **3**)  Supplementary information 3
Genes (60): ABI2, ACTB, ACTG1, ACTN1, ACTN4, APC, ARPC1B, ARPC5L, BDKRB2, CRK, CRKL, DIAPH1, DOCK1, EGFR, ENAH, EZR, F2R, FGFR1, HRAS, IQGAP2, ITGA5, ITGA7, ITGA8, ITGAV, ITGB1, ITGB3, ITGB8, KRAS, MAP2K1, MAPK1, MSN, MYH14, MYH9, MYL12A, MYLK, MYLK3, NCKAP1, PAK3, PAK4, PAK6, PDGFRA, PFN1, PFN4, PIK3CG, PIP4K2A, PIP4K2B, PIP4K2C, PIP5K1A, PPP1CB, PPP1R12A, RAC1, RAC3, RHOA, ROCK2, RRAS2, SSH1, TIAM1, TMSB4X, WASF2, WASL

Column: 41598_2020_69290_MOESM3_ESM.xlsx-EO-PCa_upregulated-Bacterial_invasion_of_epithelial_cells
Caption: Database (MSigDB)24 and the list of DEGs detected by Ding et al. (Supplementary file **3**)  Supplementary information 3
Genes (24): ACTB, ACTG1, ARPC1B, ARPC5L, CBL, CRK, CRKL, CTNNA1, CTNNA3, CTNNB1, CTTN, DNM1, DNM1L, DNM2, DOCK1, FN1, ILK, ITGA5, ITGB1, PIK3CG, RAC1, RHOA, WASF2, WASL

Column: 41598_2020_69290_MOESM3_ESM.xlsx-EO-PCa_upregulated-Chronic_myeloid_leukemia
Caption: Database (MSigDB)24 and the list of DEGs detected by Ding et al. (Supplementary file **3**)  Supplementary information 3
Genes (29): AKT2, AKT3, CBL, CCND1, CDK4, CDK6, CDKN1A, CDKN1B, CDKN2A, CRK, CRKL, E2F3, HDAC1, HRAS, KRAS, MAP2K1, MAPK1, MYC, NFKB1, PIK3CG, PTPN11, RELA, SMAD3, SMAD4, STAT5B, TGFB2, TGFBR1, TGFBR2, TP53

Column: 41598_2020_69290_MOESM3_ESM.xlsx-EO-PCa_upregulated-Pathogenic_Escherichia_coli_infection
Caption: Database (MSigDB)24 and the list of DEGs detected by Ding et al. (Supplementary file **3**)  Supplementary information 3
Genes (17): ACTB, ACTG1, ARHGEF2, ARPC1B, ARPC5L, RHOA, ROCK2, TLR4, TUBA1A, TUBA1B, TUBAL3, TUBB, TUBB1, TUBB2A, TUBB2B, TUBB4A, WASL

Column: 41598_2020_69290_MOESM3_ESM.xlsx-EO-PCa_upregulated-Glioma
Caption: Database (MSigDB)24 and the list of DEGs detected by Ding et al. (Supplementary file **3**)  Supplementary information 3
Genes (26): AKT2, AKT3, CALM1, CALML3, CAMK2A, CAMK2G, CCND1, CDK4, CDK6, CDKN1A, CDKN2A, E2F3, EGFR, HRAS, IGF1, IGF1R, KRAS, MAP2K1, MAPK1, PDGFB, PDGFRA, PIK3CG, PRKCA, PRKCB, PTEN, TP53

Column: 41598_2020_69290_MOESM3_ESM.xlsx-EO-PCa_upregulated-Pancreatic_cancer
Caption: Database (MSigDB)24 and the list of DEGs detected by Ding et al. (Supplementary file **3**)  Supplementary information 3
Genes (27): AKT2, AKT3, CCND1, CDK4, CDK6, CDKN2A, E2F3, EGFR, KRAS, MAP2K1, MAPK1, NFKB1, PIK3CG, PLD1, RAC1, RAC3, RAD51, RALBP1, RALGDS, RELA, SMAD3, SMAD4, STAT1, TGFB2, TGFBR1, TGFBR2, VEGFA

Column: 41598_2020_69290_MOESM3_ESM.xlsx-EO-PCa_upregulated-Thyroid_cancer
Caption: Database (MSigDB)24 and the list of DEGs detected by Ding et al. (Supplementary file **3**)  Supplementary information 3
Genes (14): CCDC6, CCND1, CTNNB1, HRAS, KRAS, MAP2K1, MAPK1, MYC, NCOA4, PAX8, TCF7L2, TFG, TPM3, TPR

Column: 41598_2020_69290_MOESM3_ESM.xlsx-EO-PCa_upregulated-Renal_cell_carcinoma
Caption: Database (MSigDB)24 and the list of DEGs detected by Ding et al. (Supplementary file **3**)  Supplementary information 3
Genes (24): AKT2, AKT3, CREBBP, CRK, CRKL, EGLN1, EGLN3, EP300, HIF1A, JUN, MAP2K1, MAPK1, PAK3, PAK4, PAK6, PDGFB, PIK3CG, PTPN11, RAC1, RAP1A, RAPGEF1, SLC2A1, TGFB2, VEGFA

Column: 41598_2020_69290_MOESM3_ESM.xlsx-EO-PCa_upregulated-HTLV-I_infection
Caption: Database (MSigDB)24 and the list of DEGs detected by Ding et al. (Supplementary file **3**)  Supplementary information 3
Genes (61): ADCY6, ADCY9, AKT2, AKT3, ANAPC1, APC, ATF1, BUB3, CALR, CANX, CCND1, CCND2, CCND3, CD3D, CDC27, CDK4, CDKN1A, CDKN2A, CHEK2, CREB1, CREBBP, CTNNB1, DVL3, E2F3, ELK1, ELK4, EP300, FZD3, FZD6, FZD7, GSK3B, HLA-A, HLA-B, HRAS, JUN, KRAS, MAP3K3, MYB, NFKB1, PCNA, PDGFB, PDGFRA, PIK3CG, POLD3, POLE3, RELA, RRAS2, SLC2A1, SMAD3, SMAD4, STAT5B, TBP, TCF3, TGFB2, TGFBR1, TGFBR2, TLN1, TP53, WNT5A, WNT7B, WNT9B

Column: 41598_2020_69290_MOESM3_ESM.xlsx-EO-PCa_upregulated-ErbB_signaling_pathway
Caption: Database (MSigDB)24 and the list of DEGs detected by Ding et al. (Supplementary file **3**)  Supplementary information 3
Genes (31): ABL2, AKT2, AKT3, CAMK2A, CAMK2G, CBL, CDKN1A, CDKN1B, CRK, CRKL, EGFR, ELK1, ERBB3, ERBB4, EREG, GSK3B, HBEGF, HRAS, JUN, KRAS, MAP2K1, MAPK1, MYC, NCK2, PAK3, PAK4, PAK6, PIK3CG, PRKCA, PRKCB, STAT5B

Column: 41598_2020_69290_MOESM3_ESM.xlsx-EO-PCa_upregulated-Wnt_signaling_pathway
Caption: Database (MSigDB)24 and the list of DEGs detected by Ding et al. (Supplementary file **3**)  Supplementary information 3
Genes (46): APC, BTRC, CAMK2A, CAMK2G, CCND1, CCND2, CCND3, CHD8, CREBBP, CSNK1A1, CSNK1E, CSNK2A1, CTNNB1, DVL3, EP300, FOSL1, FRAT2, FZD3, FZD6, FZD7, GSK3B, JUN, LRP6, MYC, NKD1, PPP2CA, PPP2CB, PPP2R5D, PPP3R1, PRICKLE1, PRKCA, PRKCB, PSEN1, RAC1, RAC3, RHOA, ROCK2, SENP2, SFRP1, SMAD4, TCF7L2, TP53, VANGL1, WNT5A, WNT7B, WNT9B

Column: 41598_2020_69290_MOESM3_ESM.xlsx-EO-PCa_upregulated-Endometrial_cancer
Caption: Database (MSigDB)24 and the list of DEGs detected by Ding et al. (Supplementary file **3**)  Supplementary information 3
Genes (18): AKT2, AKT3, APC, CCND1, CTNNB1, EGFR, ELK1, FOXO3, GSK3B, HRAS, ILK, KRAS, MAP2K1, MAPK1, MYC, PDPK1, PIK3CG, TCF7L2

Column: 41598_2020_69290_MOESM3_ESM.xlsx-EO-PCa_upregulated-Small_cell_lung_cancer
Caption: Database (MSigDB)24 and the list of DEGs detected by Ding et al. (Supplementary file **3**)  Supplementary information 3
Genes (28): AKT2, AKT3, APAF1, CCND1, CDK2, CDK4, CDK6, CDKN1B, COL4A2, COL4A4, CYCS, E2F3, FN1, ITGAV, ITGB1, LAMA2, LAMC1, MYC, NFKB1, PIAS2, PIK3CG, PTEN, RELA, SKP2, TRAF1, TRAF4, TRAF6, XIAP

Column: 41598_2020_69290_MOESM3_ESM.xlsx-EO-PCa_upregulated-Protein_processing_in_endoplasmic_reticulum
Caption: Database (MSigDB)24 and the list of DEGs detected by Ding et al. (Supplementary file **3**)  Supplementary information 3
Genes (41): BAK1, BCL2, CKAP4, DDIT3, DDOST, DNAJA2, DNAJC10, DNAJC3, DNAJC5G, ERO1A, HERPUD1, HSPA1B, HSPA2, HSPA8, HYOU1, MAP3K5, MOGS, NFE2L2, NSFL1C, P4HB, PDIA6, PLAA, PREB, RAD23A, RNF185, RPN2, SAR1A, SEC23A, SEC24C, SEC61A1, SEC61A2, SIL1, SSR1, SSR2, SSR3, SVIP, SYVN1, UBE2D4, UBE2G1, UBE2G2, YOD1

Column: 41598_2020_69290_MOESM3_ESM.xlsx-EO-PCa_upregulated-TGF-beta_signaling_pathway
Caption: Database (MSigDB)24 and the list of DEGs detected by Ding et al. (Supplementary file **3**)  Supplementary information 3
Genes (29): AMH, BMP7, BMP8A, BMP8B, BMPR2, CREBBP, E2F4, EP300, GDF7, MAPK1, MYC, PITX2, PPP2CA, PPP2CB, RBL1, RHOA, ROCK2, SMAD3, SMAD4, SMAD5, SMAD7, SP1, TGFB2, TGFBR1, TGFBR2, THBS1, THBS4, ZFYVE16, ZFYVE9

Column: 41598_2020_69290_MOESM3_ESM.xlsx-EO-PCa_downregulated-Pathways_in_cancer
Caption: Database (MSigDB)24 and the list of DEGs detected by Ding et al. (Supplementary file **3**)  Supplementary information 3
Genes (100): ABL1, AKT1, AKT2, AKT3, AR, BCL2, BCL2L1, BID, BIRC5, CASP3, CCDC6, CCND1, CDC42, CDK6, CDKN1A, CREBBP, CRK, CRKL, CTBP1, E2F1, E2F2, E2F3, EGLN1, EGLN2, EGLN3, EP300, ERBB2, ETS1, FASLG, FGF1, FGF2, FGF21, FGFR1, FOS, FOXO1, FZD1, FZD2, FZD3, FZD5, FZD6, GLI2, GRB2, GSK3B, HDAC2, HIF1A, HSP90AA1, IGF1, IGF1R, IKBKG, IL6, ITGA2, JUN, KRAS, LAMC1, MAP2K2, MAPK1, MDM2, MET, MTOR, MYC, NFKB1, NRAS, PDGFA, PDGFB, PDGFRA, PDGFRB, PIAS2, PIAS4, PIK3R2, PLCG1, PPARD, PRKCB, PTEN, RAC1, RALBP1, RB1, RET, RHOA, RXRB, SLC2A1, SMAD2, SMAD4, STAT1, STK4, SUFU, TCF7L2, TGFA, TGFBR1, TGFBR2, TPM3, TPR, TRAF1, TRAF3, TRAF6, VEGFA, VHL, WNT10A, WNT4, WNT7B, XIAP

Column: 41598_2020_69290_MOESM3_ESM.xlsx-EO-PCa_downregulated-Prostate_cancer
Caption: Database (MSigDB)24 and the list of DEGs detected by Ding et al. (Supplementary file **3**)  Supplementary information 3
Genes (39): AKT1, AKT2, AKT3, AR, BCL2, CCND1, CDKN1A, CREB1, CREBBP, E2F1, E2F2, E2F3, EP300, ERBB2, FGFR1, FOXO1, GRB2, GSK3B, HSP90AA1, IGF1, IGF1R, IKBKG, KRAS, MAP2K2, MAPK1, MDM2, MTOR, NFKB1, NRAS, PDGFA, PDGFB, PDGFRA, PDGFRB, PDPK1, PIK3R2, PTEN, RB1, TCF7L2, TGFA

Column: 41598_2020_69290_MOESM3_ESM.xlsx-EO-PCa_downregulated-Glioma
Caption: Database (MSigDB)24 and the list of DEGs detected by Ding et al. (Supplementary file **3**)  Supplementary information 3
Genes (30): AKT1, AKT2, AKT3, CALM1, CALM2, CCND1, CDK6, CDKN1A, E2F1, E2F2, E2F3, GRB2, IGF1, IGF1R, KRAS, MAP2K2, MAPK1, MDM2, MTOR, NRAS, PDGFA, PDGFB, PDGFRA, PDGFRB, PIK3R2, PLCG1, PRKCB, PTEN, RB1, TGFA

Column: 41598_2020_69290_MOESM3_ESM.xlsx-EO-PCa_downregulated-Renal_cell_carcinoma
Caption: Database (MSigDB)24 and the list of DEGs detected by Ding et al. (Supplementary file **3**)  Supplementary information 3
Genes (27): AKT1, AKT2, AKT3, CDC42, CREBBP, CRK, CRKL, EGLN1, EGLN2, EGLN3, EP300, ETS1, GRB2, HIF1A, JUN, MAP2K2, MAPK1, MET, PAK2, PAK5, PDGFB, PIK3R2, RAC1, RAP1A, SLC2A1, TGFA, VEGFA

Column: 41598_2020_69290_MOESM3_ESM.xlsx-EO-PCa_downregulated-Regulation_of_actin_cytoskeleton
Caption: Database (MSigDB)24 and the list of DEGs detected by Ding et al. (Supplementary file **3**)  Supplementary information 3
Genes (55): ABI2, ACTG1, ACTN4, APC, ARPC2, ARPC5, BCAR1, BDKRB2, CDC42, CFL1, CFL2, CHRM2, CHRM3, CRK, CRKL, CYFIP2, DOCK1, ENAH, EZR, FGD1, FGFR1, GIT1, GNA12, GNA13, ITGA2, ITGA5, KRAS, MAP2K2, MAPK1, MYH9, NRAS, PAK2, PAK5, PDGFRA, PDGFRB, PFN1, PIK3R2, PIKFYVE, PIP5K1A, RAC1, RDX, RHOA, RRAS, RRAS2, SCIN, SRC, SSH2, SSH3, TIAM1, TIAM2, TMSB4X, VAV2, VAV3, WASF1, WASL

Column: 41598_2020_69290_MOESM3_ESM.xlsx-EO-PCa_downregulated-Chronic_myeloid_leukemia
Caption: Database (MSigDB)24 and the list of DEGs detected by Ding et al. (Supplementary file **3**)  Supplementary information 3
Genes (29): ABL1, AKT1, AKT2, AKT3, BCL2L1, CCND1, CDK6, CDKN1A, CRK, CRKL, CTBP1, E2F1, E2F2, E2F3, GRB2, HDAC2, IKBKG, KRAS, MAP2K2, MAPK1, MDM2, MYC, NFKB1, NRAS, PIK3R2, RB1, SMAD4, TGFBR1, TGFBR2

Column: 41598_2020_69290_MOESM3_ESM.xlsx-EO-PCa_downregulated-Adherens_junction
Caption: Database (MSigDB)24 and the list of DEGs detected by Ding et al. (Supplementary file **3**)  Supplementary information 3
Genes (28): ACP1, ACTG1, ACTN4, CDC42, CDH1, CTNND1, ERBB2, FGFR1, IGF1R, MAPK1, MET, NECTIN4, NLK, PARD3, PTPRJ, PTPRM, RAC1, RHOA, SMAD2, SMAD4, SRC, TCF7L2, TGFBR1, TGFBR2, WASF1, WASF3, WASL, YES1

Column: 41598_2020_69290_MOESM3_ESM.xlsx-EO-PCa_downregulated-Non-small_cell_lung_cancer
Caption: Database (MSigDB)24 and the list of DEGs detected by Ding et al. (Supplementary file **3**)  Supplementary information 3
Genes (23): AKT1, AKT2, AKT3, CCND1, CDK6, E2F1, E2F2, E2F3, ERBB2, FOXO3, GRB2, KRAS, MAP2K2, MAPK1, NRAS, PDPK1, PIK3R2, PLCG1, PRKCB, RB1, RXRB, STK4, TGFA

Column: 41598_2020_69290_MOESM3_ESM.xlsx-EO-PCa_downregulated-Melanoma
Caption: Database (MSigDB)24 and the list of DEGs detected by Ding et al. (Supplementary file **3**)  Supplementary information 3
Genes (27): AKT1, AKT2, AKT3, CCND1, CDK6, CDKN1A, E2F1, E2F2, E2F3, FGF1, FGF2, FGF21, FGFR1, IGF1, IGF1R, KRAS, MAP2K2, MAPK1, MDM2, MET, NRAS, PDGFA, PDGFB, PDGFRA, PDGFRB, PIK3R2, RB1

Column: 41598_2020_69290_MOESM3_ESM.xlsx-EO-PCa_downregulated-MAPK_signaling_pathway
Caption: Database (MSigDB)24 and the list of DEGs detected by Ding et al. (Supplementary file **3**)  Supplementary information 3
Genes (71): AKT1, AKT2, AKT3, ARRB2, CACNA2D4, CACNB2, CACNG1, CACNG2, CACNG7, CACNG8, CASP3, CDC25B, CDC42, CRK, CRKL, DUSP1, DUSP10, FASLG, FGF1, FGF2, FGF21, FGFR1, FLNA, FOS, GNA12, GRB2, HSPA1B, HSPA6, HSPA8, IKBKG, JUN, KRAS, LAMTOR3, MAP2K2, MAP2K4, MAP3K13, MAP3K2, MAP4K4, MAPK1, MAPK14, MEF2C, MYC, NFATC2, NFKB1, NLK, NRAS, PAK2, PDGFA, PDGFB, PDGFRA, PDGFRB, PLA2G12A, PLA2G2C, PRKCB, PRKX, RAC1, RAP1A, RAPGEF2, RASA1, RPS6KA3, RPS6KA5, RPS6KA6, RRAS, RRAS2, SRF, STK4, STMN1, TGFBR1, TGFBR2, TNF, TRAF6

Column: 41598_2020_69290_MOESM3_ESM.xlsx-EO-PCa_downregulated-HTLV-I_infection
Caption: Database (MSigDB)24 and the list of DEGs detected by Ding et al. (Supplementary file **3**)  Supplementary information 3
Genes (57): ADCY9, AKT1, AKT2, AKT3, APC, CALR, CCND1, CD40, CDC27, CDKN1A, CHEK2, CREB1, CREBBP, CRTC3, E2F1, E2F2, E2F3, EP300, ETS1, ETS2, FZD1, FZD2, FZD3, FZD5, FZD6, GSK3B, ICAM1, IKBKG, JUN, KRAS, MAP2K4, NFAT5, NFATC2, NFKB1, NRAS, PDGFA, PDGFB, PDGFRA, PDGFRB, PIK3R2, POLD3, PRKX, RB1, RRAS, RRAS2, SLC2A1, SMAD2, SMAD4, SRF, TBPL2, TGFBR1, TGFBR2, TNF, TNFRSF13C, WNT10A, WNT4, WNT7B

Column: 41598_2020_69290_MOESM3_ESM.xlsx-EO-PCa_downregulated-Colorectal_cancer
Caption: Database (MSigDB)24 and the list of DEGs detected by Ding et al. (Supplementary file **3**)  Supplementary information 3
Genes (21): AKT1, AKT2, AKT3, BCL2, BIRC5, CASP3, CCND1, FOS, GSK3B, JUN, KRAS, MAPK1, MYC, PIK3R2, RAC1, RHOA, SMAD2, SMAD4, TCF7L2, TGFBR1, TGFBR2

Column: 41598_2020_69290_MOESM3_ESM.xlsx-EO-PCa_downregulated-Fc_gamma_R-mediated_phagocytosis
Caption: Database (MSigDB)24 and the list of DEGs detected by Ding et al. (Supplementary file **3**)  Supplementary information 3
Genes (33): AKT1, AKT2, AKT3, ARF6, ARPC2, ARPC5, CDC42, CFL1, CFL2, CRK, CRKL, INPPL1, LYN, MAPK1, MARCKS, MARCKSL1, MYO10, NCF1, PIK3R2, PIP5K1A, PLCG1, PLPP3, PRKCB, PRKCD, PRKCE, RAC1, SCIN, SPHK2, VAV2, VAV3, WASF1, WASF3, WASL

Column: 41598_2020_69290_MOESM3_ESM.xlsx-EO-PCa_downregulated-Pancreatic_cancer
Caption: Database (MSigDB)24 and the list of DEGs detected by Ding et al. (Supplementary file **3**)  Supplementary information 3
Genes (26): AKT1, AKT2, AKT3, BCL2L1, CCND1, CDC42, CDK6, E2F1, E2F2, E2F3, ERBB2, IKBKG, KRAS, MAPK1, NFKB1, PIK3R2, RAC1, RALBP1, RB1, SMAD2, SMAD4, STAT1, TGFA, TGFBR1, TGFBR2, VEGFA

Column: 41598_2020_69290_MOESM3_ESM.xlsx-EO-PCa_downregulated-Cell_cycle
Caption: Database (MSigDB)24 and the list of DEGs detected by Ding et al. (Supplementary file **3**)  Supplementary information 3
Genes (39): ABL1, BUB1, CCND1, CDC25B, CDC27, CDK1, CDK6, CDKN1A, CHEK2, CREBBP, E2F1, E2F2, E2F3, E2F5, EP300, ESPL1, GSK3B, HDAC2, MAD1L1, MAD2L2, MCM2, MCM4, MDM2, MYC, ORC4, PLK1, RB1, SFN, SMAD2, SMAD4, SMC1A, SMC3, STAG1, STAG2, WEE1, YWHAE, YWHAG, YWHAH, YWHAZ

Column: 41598_2020_69290_MOESM3_ESM.xlsx-EO-PCa_downregulated-Jak-STAT_signaling_pathway
Caption: Database (MSigDB)24 and the list of DEGs detected by Ding et al. (Supplementary file **3**)  Supplementary information 3
Genes (33): AKT1, AKT2, AKT3, BCL2L1, CCND1, CREBBP, EP300, GRB2, IFNLR1, IL10RB, IL12RB2, IL20RB, IL5RA, IL6R, IL6ST, LIFR, MPL, MYC, PIAS2, PIAS4, PIK3R2, PRLR, SOCS3, SOCS5, SOCS7, SPRED1, SPRED2, SPRY1, SPRY3, SPRY4, STAT1, STAT2, STAT6

Column: 41598_2020_69290_MOESM3_ESM.xlsx-EO-PCa_downregulated-p53_signaling_pathway
Caption: Database (MSigDB)24 and the list of DEGs detected by Ding et al. (Supplementary file **3**)  Supplementary information 3
Genes (25): BBC3, BID, CASP3, CCND1, CD82, CDK1, CDK6, CDKN1A, CHEK2, EI24, IGF1, MDM2, MDM4, PERP, PMAIP1, PTEN, RRM2, SERPINE1, SESN2, SESN3, SFN, SIAH1, THBS1, TP73, ZMAT3

Column: 41598_2020_69290_MOESM3_ESM.xlsx-EO-PCa_downregulated-Neurotrophin_signaling_pathway
Caption: Database (MSigDB)24 and the list of DEGs detected by Ding et al. (Supplementary file **3**)  Supplementary information 3
Genes (38): ABL1, AKT1, AKT2, AKT3, ARHGDIA, CALM1, CALM2, CDC42, CRK, CRKL, FOXO3, FRS2, GRB2, GSK3B, IRAK4, JUN, KRAS, MAP2K2, MAPK1, MAPK14, NFKB1, NRAS, PIK3R2, PLCG1, PRKCD, RAC1, RAP1A, RHOA, RPS6KA3, RPS6KA5, RPS6KA6, SH2B3, TP73, TRAF6, YWHAE, YWHAG, YWHAH, YWHAZ

Column: 41598_2020_69290_MOESM3_ESM.xlsx-EO-PCa_downregulated-Thyroid_cancer
Caption: Database (MSigDB)24 and the list of DEGs detected by Ding et al. (Supplementary file **3**)  Supplementary information 3
Genes (13): CCDC6, CCND1, CDH1, KRAS, MAP2K2, MAPK1, MYC, NRAS, RET, RXRB, TCF7L2, TPM3, TPR

Column: 41598_2020_69290_MOESM3_ESM.xlsx-EO-PCa_downregulated-Chagas_disease_American_trypanosomiasis
Caption: Database (MSigDB)24 and the list of DEGs detected by Ding et al. (Supplementary file **3**)  Supplementary information 3
Genes (28): AKT1, AKT2, AKT3, BDKRB2, CALR, FASLG, FOS, GNA11, GNAI3, GNAL, GNAQ, GNAS, IKBKG, IRAK4, JUN, MAP2K4, MAPK1, MAPK14, MYD88, NFKB1, PIK3R2, PPP2CA, PPP2R2A, SMAD2, TGFBR1, TGFBR2, TNF, TRAF6

Column: 41598_2020_69290_MOESM3_ESM.xlsx-EO-PCa_downregulated-Bladder_cancer
Caption: Database (MSigDB)24 and the list of DEGs detected by Ding et al. (Supplementary file **3**)  Supplementary information 3
Genes (13): CCND1, CDKN1A, E2F1, E2F2, E2F3, ERBB2, KRAS, MAP2K2, MAPK1, MDM2, NRAS, RB1, RPS6KA5

Column: 41598_2020_69290_MOESM3_ESM.xlsx-EO-PCa_downregulated-ErbB_signaling_pathway
Caption: Database (MSigDB)24 and the list of DEGs detected by Ding et al. (Supplementary file **3**)  Supplementary information 3
Genes (27): ABL1, ABL2, AKT1, AKT2, AKT3, CDKN1A, CRK, CRKL, ERBB2, ERBB3, GRB2, GSK3B, JUN, KRAS, MAP2K2, MAP2K4, MAPK1, MTOR, MYC, NRAS, PAK2, PAK5, PIK3R2, PLCG1, PRKCB, SRC, TGFA

Column: 41598_2020_69290_MOESM3_ESM.xlsx-EO-PCa_downregulated-Axon_guidance
Caption: Database (MSigDB)24 and the list of DEGs detected by Ding et al. (Supplementary file **3**)  Supplementary information 3
Genes (33): ABL1, CDC42, CFL1, CFL2, CXCL12, CXCR4, DPYSL2, EFNA1, EFNA3, EFNA5, EFNB1, GNAI3, GSK3B, KRAS, L1CAM, MAPK1, NFAT5, NFATC2, NRAS, NRP1, NTNG1, PAK2, PAK5, RAC1, RASA1, RHOA, ROBO1, ROBO2, SEMA3E, SEMA4F, SEMA4G, UNC5C, UNC5D

Column: 41598_2020_69290_MOESM3_ESM.xlsx-EO-PCa_downregulated-Endometrial_cancer
Caption: Database (MSigDB)24 and the list of DEGs detected by Ding et al. (Supplementary file **3**)  Supplementary information 3
Genes (16): AKT1, AKT2, AKT3, APC, CCND1, FOXO3, GRB2, GSK3B, KRAS, MAP2K2, MAPK1, MYC, NRAS, PDPK1, PIK3R2, TCF7L2

Column: 41598_2020_69290_MOESM3_ESM.xlsx-EO-PCa_downregulated-RNA_transport
Caption: Database (MSigDB)24 and the list of DEGs detected by Ding et al. (Supplementary file **3**)  Supplementary information 3
Genes (34): ALYREF, CYFIP2, EIF1AX, EIF2B2, EIF2S3, EIF3A, EIF3C, EIF3F, EIF4B, EIF5, FMR1, FXR1, KPNB1, NCBP2, NUP155, NUP188, NUP205, NUP214, NUP43, NUP54, NUP62, NUP98, PABPC1, PABPC3, PHAX, PNN, RAN, RANGAP1, RNPS1, SUMO1, SUMO2, XPO1, XPO5, XPOT
